Gene lists read by software from the paper's tables and supplementary files (Rummagene). Names were converted to human gene symbols, whatever the organism studied; row order is not kept.

Genes (10): GLRX, GPNMB, IGFBP6, KRT14, KRT5, LAMP1, MT1F, MT1H, SPRR1B, VIM
Column: v1.xml-Table_1-Symbol

Genes (7): COL1A1, COL1A2, COL3A1, DCN, TNC, TNXB, VCAN
Column: v1.xml-Table_2-Symbol

Paper: PMC3243307
